Gene lists read by software from the paper's tables and supplementary files (Rummagene). Names were converted to human gene symbols, whatever the organism studied; row order is not kept.

Genes (6): CD82, CKLF, MIEN1, POLR3E, POLR3F, POLR3G
Column: e-71-00176.pdf-3-O22

Paper: PMC4384575
